Paper: PMC4520784
Gene lists read by software from the paper's tables and supplementary files (Rummagene). Names were converted to human gene symbols, whatever the organism studied; row order is not kept.

Column: v1.xml-Table_2-Unnamed_0
Genes (7): SFRP4, SFRP2, DKK1, LEF1, GDF5, DKK2, GDF10
